Paper: PMC10362273
Source: Rummagene, which extracts columns of genes from supplementary tables. Genes are given as human symbols even where the study used another organism, and not in the table's order.

Column: BLOODA_ADV-2022-008345-mmc4.xlsx-Common_essential_hits-_U266_and_JJN3_
Caption: Supplemental File 3
Genes (75): BIRC7, PAIP2B, ENTPD1, TMEM141, SLC25A25, QSOX1, VAMP5, MRGBP, ZNF488, OPRPN, ILDR2, WBP1L, ANKRD30B, HINFP, XPO4, FAH, CPOX, LY9, SCOC, MIER1, FEN1, EME2, TRIM39, KPRP, ZC3HC1, PITPNM2, ICA1L, TH, SMPDL3B, DDX17, P4HTM, CAPN15, ZNF101, SST, MTFR2, C3orf52, TRPM7, MRPL57, CRYBA4, TNRC18, RSPH6A, MOAP1, LRG1, MYBPH, OR6C65, IRF4, UPF2, IER3IP1, PSMB1, GAP43, PRKCI, PSMG4, DMGDH, ECPAS, SMG9, POLR2A, RPS10, LILRB5, MRPL43, MYADM, NAA10, MRPL20, MPC1, NAA15, PPP1R3D, S100A16, GDF1, VGF, MRPS23, TRNP1, TERF2, IMP4, SCAP, BRAT1, IFT27
